Paper: PMC3834337
Source: Rummagene, which extracts columns of genes from supplementary tables. Genes are given as human symbols even where the study used another organism, and not in the table's order.

Column: pone.0080807.s009.xls-miR-96_targets-Unnamed_1
Caption: and PicTar, and two additional prediction algorithms. Thus, we identified 209 targets for miR-96 (**table S2**)  Predicted miR-96 targets and their GO terms. (XLS)  Click here for additional data file
Genes (205): ABAT, ABCA1, ADCY6, ADRA2C, AGO1, AIFM3, ANKRD27, ANXA11, ARHGEF12, ARHGEF7, ARPP19, ATG16L1, ATXN1, BACE2, BNC2, BRINP2, CACNA1C, CACNA1E, CACNA2D1, CAMTA1, CAV1, CBLN4, CBX6, CCND2, CCNJ, CD164, CELF6, CHST1, CLIC5, CNN3, COA4, COL13A1, CORO1C, CPEB4, CREB1, CREB3L2, CRKL, CSF1, CTDP1, CTDSP1, CYGB, CYRIB, DAZAP2, DCUN1D3, DCX, DDAH1, DENND2C, DHCR24, DLAT, DYNC1LI2, EBF3, EIF5, EPB41L4B, EPHB1, EZR, FAF2, FAM53C, FAM81A, FARP1, FBXW11, FEM1C, FMR1, FOXK2, FOXO1, FOXO4, FOXQ1, FZD3, GALNT2, GAN, GID4, GIT2, GNAI3, GPM6A, GPR85, GPRC5B, GRB2, GRHL2, GRM1, HBEGF, HBP1, HSPA13, HTR2C, INA, INPP5A, IRS1, ITPR1, ITPR2, JAZF1, JKAMP, KLF3, KLHL2, KPNB1, KRAS, KTN1, LAMC1, LAMP2, LCOR, LCP1, LDB1, LDLRAD4, LHX3, LRCH2, LUZP1, MAB21L2, MAP3K3, MAPK9, MECP2, MED14, MITF, MORF4L1, MTM1, MTMR3, MTOR, MTURN, MYRIP, NAA50, NACC1, NAMPT, NHLH2, NLGN2, NOVA1, NPTX1, NPTX2, NR4A3, NTN4, OR51E2, OVOL1, PAK1, PAN3, PAPPA, PCDH8, PCGF5, PHAF1, PHF13, PHF6, PHLDB1, PLCB4, PLOD2, PLPBP, PLPPR4, PMEPA1, PPP1R12C, PPP3R1, PPP4R3A, PRKACB, PRKAR1A, PRKCE, PTGER3, PTPN9, RAB34, RAB35, RAC1, RDX, RECK, RGS2, RIMS4, RNF152, RNF183, RWDD4, SCYL3, SDC2, SEC62, SELENOI, SEMA6A, SHC1, SLC12A5, SLC16A7, SLC18A3, SLC1A2, SLC22A5, SLC25A1, SLC38A4, SLC7A8, SLCO3A1, SLF2, SMAD7, SORT1, SOX5, SPAST, ST3GAL3, STK35, TAC1, TACC1, TBX1, TLL1, TM9SF4, TMEM127, TMEM169, TMEM86A, TNS3, TOPORS, TP53INP1, TRIM46, TSKU, TSPAN14, TSPAN9, TTYH3, UBE2G1, UNC5D, VAT1, ZFAND5, ZFP36L1, ZHX2, ZIC2, ZNF280B
